Gene lists read by software from the paper's tables and supplementary files (Rummagene). Names were converted to human gene symbols, whatever the organism studied; row order is not kept.

Genes (112): AARS2 ABCA4 ABCC6 ABCG5 ACAN ADAMTSL2 ADSS1 AKAP9 ALG6 ALMS1 ARHGDIA ARHGEF15 ATP7B ATXN3 BCAM BRCA2 BRINP3 CACNA1H CACNA1S CAMTA1 CARD11 CDH23 CENPE CEP135 CEP78 CEP83 CHAMP1 CHRNA3 CNGB1 CPAP CR1 CRB2 DCLRE1C DNAH1 DOCK8 DST DYNC2H1 DYSF ELAC2 ELAVL4 ERBB4 ETFDH EXT2 FAT2 FGF12 GCNT2 GLYCTK H6PD HEXA HIP1 HLA-DQA1 HLA-DRB1 HRAS HYDIN IGSF3 ITGB4 KAT6A KCND3 KIAA0586 KIR3DL1 KMT2C KRT18 LAMB2 LBR LMNB1 LRP2 MAK MSH2 MTFMT MTPAP MYLK MYO18B MYO3A MYO5A MYO7A NBAS NOP56 OPLAH PHYKPL PIEZO1 PIGV PIK3R5 PLK4 PNKD PNPLA8 POC1B POLD1 PRNP PRSS1 PSPH PTHLH RBP3 RERE RHCE RLIM RP1L1 RYR3 SAMD9 SDHAF2 SDHD SELE SHANK1 SLC24A4 SYNE1 TCHH TELO2 TENM4 TMC6 TTN TUBB8 WDR35 ZNF469
Column: 41467_2022_29109_MOESM4_ESM.xlsx-P-Rare_clinical_variants-Gene_refGene
Caption: Supplementary Data 1

Genes (11): ATXN3 CACNA1H CEP128 FOXD4L1 HLA-DRB5 KIR2DL4 LTK MALRD1 OR52N5 POTED ZNF544
Column: 41467_2022_29109_MOESM4_ESM.xlsx-P-Rare_homozygous_variants-Gene_refGene
Caption: Supplementary Data 1

Genes (106): AARS2 ABCA3 ABCA4 ABCC6 ABCG5 ADAMTSL2 AK2 ALG6 AQP7 ATP7B ATXN3 AXIN2 BPTF BRINP3 CACNA1S CEP78 CHAMP1 CHRND CIZ1 CPAP CPLANE1 CTC1 DCLRE1C DDX11 DMGDH DMXL2 DNAAF19 DNAH1 DNAH5 DYNC2H1 DYSF ERBB4 ETFDH EXPH5 EXT2 FGF12 FGFR1 FLT4 GCNT2 GGT1 GLYCTK GNPTG GPAA1 HERC2 HLA-DQA1 HLA-DRB1 HYDIN IGSF3 KANK1 KATNIP KCNQ2 KIAA0586 KMT2C LAMB2 LBR LDLR LMNB1 LRP1 LRP2 MAK MASP2 MPI MSH2 MYO5A MYPN NAGLU NCF1 NOP56 OPLAH PDE4D PIEZO1 PIK3CD PLEC POC1B PRICKLE2 PRNP PRSS1 PTHLH RET RETREG1 RNF43 RP1L1 RTTN RYR3 SAMD9 SDHA SDHAF2 SEC23B SLC24A4 SLC25A32 SLC29A3 SMPD1 SUOX SYNE1 TAF15 TELO2 TENM4 TERT TRIO TSHZ1 TTN UMODL1 VPS53 WDR35 WRN ZNF469
Column: 41467_2022_29109_MOESM4_ESM.xlsx-S-Rare_clinical_variants-Gene_refGene
Caption: Supplementary Data 1

Genes (12): ANKRD60 ATXN3 BPTF CEP128 CTC1 CXorf65 FOXD4L1 KIR2DL4 PIK3CD PLXNB2 XKR3 ZNF544
Column: 41467_2022_29109_MOESM4_ESM.xlsx-S-Rare_homozygous_variants-Gene_refGene
Caption: Supplementary Data 1

Paper: PMC8927350
